Paper: PMC9886283 (part 103 of 238)
Gene lists read by software from the paper's tables and supplementary files (Rummagene). Names were converted to human gene symbols, whatever the organism studied; row order is not kept.

Column: Table1.XLSX-target_module_dn_symbol-Unnamed_59
Caption: Click here for additional data file
Genes (2350): A2M A4GALT AARSD1 ABCA3 ABCA8 ABCC3 ABCD2 ABCD4 ABCE1 ABCF1 ABCF3 ABHD10 ABHD2 ABHD8 ABI2 ABT1 ACAA2 ACADL ACADM ACBD3 ACD ACOT13 ACOT7 ACOT8 ACOT9 ACSL1 ACSL5 ACTB ACTN1 ACTR10 ACTR3 ACTR6 ACVR1 ADAM10 ADAM11 ADAM17 ADAM28 ADAM30 ADAP2 ADARB2 ADAT1 ADCY3 ADD2 ADGRB3 ADGRE5 ADGRL4 ADH5 ADI1 ADISSP ADORA1 ADPGK ADRB1 AFG3L2 AGO4 AGPAT2 AGT AGTPBP1 AHNAK AHNAK2 AIRIM AK2 AK4 AKAP3 AKAP5 AKAP7 AKR7A2 AKR7A3 ALDH1A1 ALDH1L1 ALDH3B2 ALDH9A1 ALDOA ALG5 ALPK3 AMDHD2 AMIGO2 AMPD1 AMPD2 ANAPC15 ANAPC5 ANGPT2 ANK1 ANKEF1 ANKMY1 ANKMY2 ANKRA2 ANKRD6 ANO2 ANP32E ANXA2 ANXA5 ANXA6 ANXA7 AP1G2 AP1S2 AP2S1 AP3B1 AP3S1 AP4S1 AP5Z1 APEX1 APEX2 APLP2 APP APPBP2 APPL1 APRT APTX AQP4 ARAP1 AREL1 ARF1 ARF5 ARFGAP1 ARFIP2 ARHGAP35 ARHGAP45 ARHGEF15 ARHGEF2 ARHGEF3 ARL1 ARL14 ARL4C ARL6IP1 ARL6IP5 ARMC7 ARMCX2 ARMCX3 ARMCX4 ARNT2 ARPC1B ARPC4 ARPP19 ARSA ARSD ASB8 ASCC1 ASF1B ASGR1 ASL ASNS ASNSD1 ASPH ASPM ATAD5 ATF1 ATF3 ATF4 ATF5 ATG5 ATMIN ATOSB ATP11A ATP13A2 ATP1A3 ATP1B1 ATP2B1 ATP5IF1 ATP5MC1 ATP5ME ATP5PD ATP6AP2 ATP6V0A2 ATP6V0E1 ATP6V1D ATP8A1 ATP8B2 ATPAF2 ATR ATRX ATXN10 AURKA AURKAIP1 AURKB AUTS2 AXL AZGP1 B3GALNT1 B3GAT1 B3GNT4 B4GALT3 B4GAT1 B9D1 B9D2 BABAM1 BAG5 BANP BAP1 BASP1 BATF3 BBIP1 BBOX1 BBS9 BCL2L2 BCL7B BCS1L BDNF BECN1 BEX4 BICRA BID BIN1 BIRC5 BLCAP BLMH BLTP1 BLVRA BLVRB BMI1 BMP5 BMPR2 BMS1 BNC1 BNIP3 BNIP3L BPHL BRD2 BRD3 BRD8 BRF1 BRINP1 BRMS1 BRPF1 BRSK2 BST1 BST2 BTBD1 BTBD8 BTD BTG2 BTN3A2 BUB1 BUB1B BUB3 BUD23 BUD31 BYSL BZW1 BZW2 C11orf58 C11orf68 C19orf53 C1D C1GALT1C1 C1QA C1QBP C1orf116 C1orf159 C1orf216 C1orf35 C1orf54 C2CD5 C3 C5orf15 C8orf33 CA10 CAB39 CAB39L CABP1 CACNA1C CADM4 CALCRL CALU CALY CAMK1D CANT1 CAP1 CAPG CAPN11 CAPN15 CAPNS1 CAPRIN1 CAPZA1 CAPZB CARD9 CARF CARTPT CASK CASKIN2 CAT CAV1 CBFA2T2 CBFB CBLC CBR3 CBX3 CBX5 CCDC170 CCDC181 CCDC22 CCDC28A CCDC28B CCDC59 CCDC81 CCIN CCK CCL11 CCL19 CCNA2 CCNB1 CCNB1IP1 CCNB2 CCNC CCND1 CCND2 CCND3 CCNF CCNH CCNO CCNT2 CCRL2 CCSER2 CCT4 CCT6B CCT7 CD151 CD160 CD19 CD226 CD2AP CD3E CD44 CD46 CD55 CD79B CD81 CD82 CDC123 CDC14A CDC16 CDC20 CDC25A CDC25B CDC27 CDC34 CDC40 CDC42 CDC45 CDCA3 CDCA4 CDH1 CDH13 CDH15 CDH4 CDH5 CDK1 CDK10 CDK11A CDK16 CDK19 CDK2AP2 CDK3 CDK4 CDK7 CDKN1B CDKN2B CDKN2D CDKN3 CDR2 CDV3 CELF1 CENPA CENPF CENPI CENPM CENPQ CENPT CEP170 CEP192 CEP295 CEP55 CEP57 CEP63 CEP68 CEP76 CEP97 CERK CETN2 CETP CFAP46 CFAP69 CHAC1 CHAF1B CHCHD3 CHEK2 CHERP CHKA CHKB CHL1 CHML CHMP2A CHMP4A CHN2 CHRNA10 CHST7 CHTOP CIAO3 CIRSR CKAP5 CKMT2 CKS2 CLCN7 CLDN10 CLEC16A CLEC1A CLEC5A CLIC4 CLMN CLP1 CLPP CLSTN1 CLTA CLTC CLTCL1 CMC2 CNDP2 CNIH4 CNKSR1 CNN3 CNOT7 CNOT8 CNOT9 CNR2 COA1 COA3 COL17A1 COL1A1 COL5A2 COL8A2 COLGALT1 COLQ COMMD4 COPB1 COPB2 COPS3 COPZ1 COQ2 COQ3 CORO1B COTL1 COX6A1 COX6B1 COX6C COX7C COX8A CPLANE1 CPLX2 CPNE6 CPSF4 CRAT CREG1 CRELD2 CRIPT CRKL CRLF3 CRMP1 CROT CRTAP CRYZ CSE1L CSF1 CSK CSNK1A1 CSNK2A1 CSPG4 CSRNP3 CSTPP1 CTDP1 CTNND1 CTNS CTSD CTSS CUEDC2 CUL1 CUL2 CUTA CWH43 CX3CL1 CXADR CXCL1 CXCL3 CXCL9 CYB5A CYB5B CYBC1 CYC1 CYCS CYP2C18 CYP4B1 CYRIB DAPK2 DAZAP1 DBF4 DBI DBR1 DCK DCLRE1A DCN DCPS DCTD DCTN2 DCTPP1 DCX DDAH1 DDIT4 DDOST DDT DDX1 DDX39A DDX46 DDX47 DDX50 DECR1 DELE1 DENND1B DENND2A DENR DEPP1 DERA DFFA DGCR8 DGKA DGKQ DHCR7 DHDDS DHFR DHRS1 DHX15 DHX34 DIAPH2 DIMT1 DIPK1A DIPK2B DKC1 DKK1 DLC1 DLD DLGAP5 DMAC2 DNAH6 DNAI4 DNAJA3 DNAJB1 DNAJC3 DNAJC6 DNAJC9 DNASE2 DNMT3A DNTTIP2 DOCK5 DOK5 DOP1B DPF3 DPM2 DPP6 DRAP1 DRC3 DRC4 DRICH1 DSC2 DSC3 DSG2 DSN1 DTL DTYMK DUOX1 DUS1L DUS4L DUSP12 DUSP14 DUSP8 DYM DYNC1LI1 DYNC1LI2 DYNLRB1 DYNLT1 DYRK4 E2F1 EBNA1BP2 EBP ECD ECHDC1 ECHS1 ECI2 ECT2 EDA EDC4 EDN1 EED EFCAB14 EFEMP1 EFEMP2 EFNB1 EFR3B EGLN3 EHBP1 EHMT1 EI24 EIF1 EIF2B3 EIF3B EIF3E EIF3F EIF4EBP1 EIF5 EIF5A2 ELMO1 ELMO2 ELOB ELOC ELOVL6 EMC7 EMC9 EMILIN1 EMP2 EN1 ENDOG ENO1 ENOPH1 ENOSF1 ENTREP2 EP300 EPB41L2 EPHA2 EPHB4 EPHX2 EPN2 EPN3 EPRS1 EPS8L1 ERBB2 ERBB4 ERCC5 ERG28 ERGIC2 ERMP1 ERN1 ESD ETFA ETFB ETNK1 ETV4 ETV7 EVI2A EWSR1 EXO1 EXOC3 EXOC5 EXOSC10 EXOSC8 EXOSC9 EXT1 EXTL1 EZH2 EZR F13A1 FAAH FABP5 FAH FAM107A FAM111A FAM114A1 FAM149A FAM149B1 FAM162A FAM163A FAM169A FAM171A1 FAM193A FAM216A FAM222B FAM3A FAM50A FANCG FANCI FANCL FARP1 FAS FASTKD4 FBXL14 FBXL15 FBXL18 FBXL6 FBXO40 FBXW4 FBXW7 FCGR2B FCGR2C FDXR FEM1B FEN1 FERMT2 FEZ2 FFAR3 FGD6 FGF12 FGF2 FGFBP1 FGFR2 FGGY FH FHIT FIBP FICD FILIP1L FKBP3 FLCN FLII FLOT2 FLRT1 FLVCR2 FMO1 FNBP1L FOLR3 FOSL1 FOXA2 FOXD2 FOXJ3 FOXN1 FOXN3 FOXO4 FPGT FRMD4B FRMPD4 FRS3 FSTL1 FTL FTSJ1 FUS FUT1 FUT8 FUT9 FZD1 G3BP1 G3BP2 GABARAPL2 GABPB1 GABRA1 GABRB1 GABRG2 GABRG3 GAD1 GAD2 GAL3ST4 GALE GALNT10 GALT GAS6 GDAP2 GDF15 GDI1 GDPD2 GEMIN2 GEMIN4 GET3 GGCT GGNBP2 GIMAP4 GIMAP5 GINS1 GINS2 GIT2 GJC2 GLB1 GLI3 GLMN GLOD4 GLRX2 GLT8D2 GLYR1 GMEB2 GMNN GMPPA GNA13 GNA14 GNAI2 GNB5 GNE GNG13 GNG3 GNG5 GNL3 GNLY GNPAT GNPDA1 GNRH1 GOLGA2 GOLGA7 GOLPH3 GOLPH3L GOLT1B GPATCH2L GPBP1L1 GPC1 GPLD1 GPN2 GPN3 GPR143 GPR161 GPR171 GPR37L1 GPR63 GPRC5A GPS1 GPX2 GPX4 GRB14 GRIA2 GRIK4 GRK5 GRM5 GRN GRPEL1 GRSF1 GRWD1 GSDMB GSK3A GSR GSTA1 GSTK1 GSTM4 GSTO1 GSTP1 GTF2A2 GTF2E2 GTF3C1 GTF3C3 GTPBP4 GTPBP8 GTSE1 GUCY1B1 GYG1 GYS1 GZMA GZMK H1-0 H2AC18 H2AX H2AZ1 H2BC5 HABP4 HACD3 HADHA HAPLN2 HDAC1 HDAC2 HDAC3 HDAC6 HDHD3 HECA HEG1 HERC2 HERPUD1 HFE HGSNAT HIBCH HIF3A HIPK2 HIRIP3 HJURP HK1 HLA-DOA HLTF HMG20B HMGA2 HMGB3 HMGCR HMGCS1 HNRNPA1 HNRNPAB HNRNPD HNRNPDL HNRNPF HNRNPR HNRNPU HNRNPUL1 HOXA3 HOXC13 HOXC6 HOXD3 HOXD9 HPCA HPCAL1 HPD HPF1 HPSE2 HRH3 HSBP1 HSD17B11 HSD17B12 HSD17B14 HSF2 HSP90AA1 HSP90B1 HSPA12A HSPA14 HSPA4 HSPA4L HSPA8 HSPB1 HSPBP1 HSPD1 HSPE1 HSPG2 HTRA1 HYAL4 HYI IARS1 IARS2 ICAM5 ICOSLG IDH1 IDI1 IDO1 IDUA IFFO1 IFIT2 IFITM2 IFNAR1 IFRD2 IFT74 IGF2R IGFBP5 IGFBP6 IL10 IL11RA IL12RB2 IL17RA IL32 IL33 IL36RN IL7 ILF2 IMMT IMPACT IMPDH1 IMPDH2 INHBA INPP1 INPP5B INSIG1 INSM1 INTS1 INTS11 INTS14 INTS6 INTS9 INVS IPO13 IPO5 IPO7 IQGAP2 IRAK3 IRF6 ISCA1 ISOC2 IST1 ITFG1 ITGA8 ITGAE ITGAM ITGB1BP1 ITGB3BP ITGB5 ITGB6 ITGB8 ITPA IVNS1ABP JADE2 JAK2 JCAD JCHAIN JHY JMJD4 JMJD6 JPH2 JUN KANK2 KANK3 KAT5 KAT7 KATNIP KAZALD1 KBTBD4 KCNA5 KCNAB1 KCND3 KCNE4 KCNH6 KCNJ2 KCNK12 KCNMB2 KCTD17 KCTD3 KDELR2 KDM1A KDM3A KDSR KERA KHDRBS1 KHDRBS2 KIAA0232 KIAA0930 KIF11 KIF1C KIF20A KIF22 KIF2C KIF3B KITLG KL KLF3 KLF7 KLHDC2 KLHL12 KLHL23 KLHL26 KLHL7 KLK11 KLRF1 KLRG1 KPNA2 KPNA3 KPNA5 KRT10 KRT7 LAMA4 LAMB1 LAMB3 LAMC1 LAMP2 LANCL1 LAP3 LARP1 LARP4 LARP6 LARS2 LAX1 LBR LCK LCMT1 LCOR LDB1 LFNG LGALS8 LGI1 LHCGR LHFPL2 LIG3 LILRA4 LILRB2 LILRB3 LIN37 LIPA LITAF LMAN1 LMBR1L LMNA LMO1 LMO3 LPCAT4 LRBA LRIG2 LRP10 LRP8 LRRC14 LRRC2 LRRC59 LRRC8E LRRTM4 LSM4 LSM6 LSM7 LSS LTB LTN1 LUM LY6G6C LY6H LY9 LYPLA1 LYVE1 LZTS1 MACO1 MAD2L1 MADD MAFF MAGED2 MAGOHB MAN2B1 MAOA MAP1B MAP2K3 MAP2K4 MAP3K11 MAP3K3 MAP3K4 MAP3K8 MAP3K9 MAP4K5 MAP6D1 MAP7D1 MAPK13 MAPK1IP1L MAPK3 MAPK6 MAPRE3 MARK1 MAST1 MAT2A MATN1 MAU2 MAZ MBIP MBOAT7 MC4R MCAM MCF2 MCM10 MCM2 MCM3 MCM5 MCPH1 MCTP2 MCTS1 MCUR1 MDH1 ME1 ME2 MED14 MED23 MED6 MEGF8 MEIS1 MEST METRN METTL13 METTL22 METTL3 METTL4 METTL8 MFAP4 MGAT2 MGP MGST2 MIA2 MID2 MIER2 MIF MIPEP MITF MKRN2 MLLT10 MLST8 MLX MMADHC MME MMP27 MMP28 MMS19 MNAT1 MNS1 MOAP1 MOCS1 MOG MPC1 MPI MPPED1 MPRIP MPZL1 MRM2 MRPL12 MRPL13 MRPL16 MRPL17 MRPL20 MRPL23 MRPL3 MRPS16 MRPS27 MRPS30 MRPS33 MRPS34 MRPS35 MRPS7 MRS2 MRTFA MRTO4 MS4A6A MSH6 MSN MSRA MSRB2 MTA1 MTCH2 MTERF1 MTG1 MTHFD1 MTHFD2 MTM1 MTMR1 MTMR3 MTMR4 MTPAP MTSS1 MUL1 MXRA8 MYBL2 MYCBP MYD88 MYG1 MYH10 MYH14 MYH9 MYL12A MYL12B MYL4 MYL6 MYL6B MYL9 MYNN MYO1F MYO6 MYOM1 MYOZ1 MZB1 MZF1 N4BP2L1 N4BP3 NAA10 NAA50 NACA NACAD NADSYN1 NALF1 NAMPT NAP1L1 NAT1 NCAM1 NCAN NCAPD3 NCAPG NCBP1 NCBP2 NCF2 NCS1 NDST1 NDUFA1 NDUFA10 NDUFA9 NDUFAF4 NDUFB1 NDUFB11 NDUFB6 NDUFS1 NEFH NEK9 NELFB NELL1 NENF NET1 NETO2 NF2 NFATC4 NFE2L3 NFIB NFKB1 NFKBIA NFKBIL1 NGFR NHLH1 NHLH2 NHP2 NIF3L1 NINJ2 NIP7 NIPA2 NIPAL2 NIPSNAP1 NIPSNAP2 NIPSNAP3B NIT1 NIT2 NKX2-2 NLGN4X NME4 NME5 NMI NMRK1 NMT1 NNT NOAZFP NOC2L NOC3L NOLC1 NOP16 NOP56 NOSIP NOTCH2 NOTCH4 NOX4 NPC1 NPDC1 NPIPB3 NPM1 NPRL3 NPTX2 NPY NQO1 NR1D2 NR1H3 NR2F2 NR6A1 NRDC NRDE2 NRF1 NRIP1 NRL NRP1 NRP2 NRTN NSA2 NSD2 NSDHL NUCB2 NUCKS1 NUDC NUDCD3 NUDT3 NUP205 NUP37 NUP43 NUP54 NUP58 NUP62 NUP85 NUP88 NUP93 NUP98 NVL NXPH3 OARD1 OAS1 OAT OAZ1 ODR4 OGDH OGFOD2 OLAH OLFML2A OLIG2 OMG OPA1 OPLAH OPN3 OR10H3 ORC1 ORC6 ORMDL2 OSBPL11 OSGIN2 OTUB1 OTULINL OVOL1 OXA1L OXLD1 OXSM OXSR1 OXTR P2RX1 P2RX4 P4HA2 PACC1 PACS2 PAFAH1B1 PAICS PAK4 PALB2 PALLD PAOX PAPSS2 PARG PARP1 PARP11 PARP2 PARP4 PARP8 PATJ PAWR PAXBP1 PCBD1 PCBP4 PCCB PCDH12 PCDH7 PCDHA9 PCDHB3 PCDHB6 PCGF2 PCK2 PCLAF PCLO PCM1 PCMT1 PCNA PCSK6 PCYOX1L PCYT1B PDCD2 PDCD5 PDCD6 PDCD6IP PDE3B PDE4B PDE4D PDE6B PDGFA PDHB PDHX PDLIM2 PDPN PDPR PDS5A PDSS2 PDZD7 PDZD8 PEG10 PELI1 PEMT PEPD PERP PEX14 PEX16 PEX3 PEX5L PFAS PFDN5 PFKP PFN1 PGAM1 PGAP6 PGGHG PGGT1B PGLS PGM1 PGM5 PGPEP1 PGRMC1 PHB1 PHC1 PHF20 PHGDH PHKB PHLDA3 PIAS4 PICALM PICK1 PIGC PIGL PIGN PIGV PIGZ PIK3C2G PIK3CA PIK3R4 PILRB PIN1 PIP4K2B PIP4K2C PKIA PKP2 PKP3 PLA2G15 PLA2G4A PLAGL1 PLAGL2 PLBD1 PLCL1 PLCXD1 PLD2 PLEC PLEKHG3 PLEKHM1 PLEKHO2 PLGRKT PLIN2 PLK1 PLN PLPP1 PLXNA2 PLXNB2 PLXNB3 PMAIP1 PMM2 PMP2 PMPCA PNISR PNMA1 PNN PNO1 PNP PNPO POFUT1 POLA2 POLD2 POLDIP2 POLE3 POLR2F POLR2G POLR2H POLR2I POLR2K POLR2L POLR3F POLR3K POMP POP5 POPDC2 POU2F2 POU3F2 PPA2 PPAT PPCS PPDPF PPIH PPM1D PPP1CC PPP1R12A PPP1R12B PPP1R13B PPP1R13L PPP1R2 PPP1R37 PPP1R3A PPP1R8 PPP1R9A PPP2CB PPP2R1A PPP2R2A PPP2R3C PPP2R5D PPP2R5E PPP4R2 PPP6R1 PRCP PRDM1 PRDM13 PRDM2 PRDX1 PRDX3 PREB PRELID3A PRELP PRICKLE3 PRKAB1 PRKAB2 PRKACA PRKAG1 PRKAG2 PRKDC PRMT1 PRMT5 PRPF4 PRPF40A PRR36 PRR7 PRRC2B PRSS16 PRSS23 PRUNE2 PSG2 PSKH1 PSMA1 PSMA3 PSMA4 PSMA7 PSMB3 PSMB5 PSMB6 PSMB8 PSMC4 PSMC5 PSMC6 PSMD1 PSMD10 PSMD12 PSMD14 PSMD2 PSMD3 PSMD4 PSMD6 PSMD8 PSMD9 PSME1 PSME2 PSME3 PSME4 PSMG2 PSTPIP1 PTBP1 PTCH2 PTDSS1 PTER PTGDS PTGES2 PTGES3 PTGIS PTH1R PTK2B PTP4A2 PTPN12 PTPN2 PTPN4 PTPN9 PTPRA PTPRG PTPRH PTPRK PTPRM PTPRR PTPRU PTTG1 PUF60 PUM3 PURA PXDC1 PXDN PXMP2 PYCR1 PYGL QSER1 R3HDM2 RAB11A RAB11B RAB11FIP2 RAB15 RAB1A RAB1B RAB26 RAB33B RAB40B RAB4B RAB5A RABEPK RAD1 RAD21 RAD23A RAD52 RAD9A RAE1 RAF1 RALGPS2 RAMP2 RAN RAP1A RAP2C RARA RARRES1 RASA2 RASAL2 RASGRP3 RASL12 RASSF7 RBBP4 RBL1 RBM14 RBM15B RBM19 RBM25 RBM3 RBM42 RBM47 RBM8A RCC1L RCN2 RDH11 RDH5 RECK REXO2 RFC1 RFC3 RFNG RFTN1 RGS16 RGS2 RHEB RHOD RHOF RIC3 RIMBP2 RIN3 RIOK2 RIOX2 RIPK1 RIT1 RIT2 RLN2 RND3 RNF115 RNF122 RNF126 RNF139 RNF146 RNF170 RNF25 RNF31 RNF43 RNF44 RNMT RNPEP ROBO3 ROCK2 ROGDI ROR2 RORA RORC RPA1 RPA2 RPA3 RPA4 RPAP2 RPIA RPL11 RPL12 RPL13A RPL14 RPL17 RPL19 RPL26 RPL26L1 RPL27 RPL28 RPL30 RPL32 RPL35 RPL36 RPL36AL RPL37A RPL38 RPL41 RPLP1 RPLP2 RPN1 RPP30 RPRD2 RPS13 RPS14 RPS15A RPS19 RPS2 RPS20 RPS21 RPS24 RPS27 RPS27A RPS3A RPS4Y1 RPS6KA1 RPS6KA4 RPS6KA6 RPS8 RRAGD RRAS2 RRM1 RRM2 RRP15 RRP1B RSAD1 RSF1 RSRC1 RTCA RTL8A RTN2 RTN4 RTRAF RWDD2A RXYLT1 S100A13 S100A2 S100PBP S1PR1 S1PR4 SAC3D1 SACK1E SACM1L SALL2 SAMD4A SAMD9 SAMM50 SASH1 SCAMP2 SCAMP4 SCAND1 SCAPER SCARB1 SCARF1 SCG3 SCGB1D2 SCML2 SCN2B SCN3A SCN4A SCRN3 SDC1 SDF2L1 SDHA SDHAF1 SDHB SDHC SDR39U1 SDS SEC14L1 SEC23A SEC23B SEC23IP SEC24D SEC61A1 SEH1L SEL1L SELENBP1 SEMA3G SENP6 SERINC3 SERPINA7 SERPINB13 SETD1B SETD2 SETDB1 SF3A2 SF3B4 SFXN3 SGCD SGPL1 SH2B2 SH2D3A SH3BGRL SH3GLB1 SHARPIN SHB SHCBP1 SHMT2 SHOC2 SIGLEC7 SIKE1 SKIC2 SKP1 SLC12A2 SLC15A2 SLC17A6 SLC1A5 SLC20A1 SLC22A5 SLC24A2 SLC24A3 SLC25A11 SLC25A15 SLC25A3 SLC25A38 SLC27A5 SLC27A6 SLC28A3 SLC29A3 SLC2A11 SLC35A1 SLC35B1 SLC35D1 SLC35E2B SLC35F2 SLC36A1 SLC38A2 SLC39A1 SLC3A2 SLC49A3 SLC4A3 SLC4A4 SLC4A7 SLC52A1 SLC6A13 SLC6A8 SLC6A9 SLC7A1 SLC7A11 SLC7A7 SLC8A1 SLC9A5 SLC9A7 SLC9A8 SLCO1C1 SLF2 SLIRP SLIT3 SLITRK2 SLITRK5 SLK SMAD4 SMARCA4 SMARCC1 SMARCD2 SMC2 SMC3 SMC4 SMPD2 SMPDL3B SMS SMYD5 SNAPC1 SNF8 SNRNP25 SNRPA SNRPD1 SNRPD2 SNRPF SNX27 SNX5 SNX6 SORT1 SOX13 SOX3 SOX9 SPACA9 SPAG5 SPAST SPATA20 SPATA7 SPATS2L SPCS1 SPDL1 SPG11 SPG21 SPHK1 SPINT1 SPON2 SPRED2 SPRING1 SPTAN1 SPTBN5 SPTLC2 SQSTM1 SREBF1 SRF SRM SRP54 SRP9 SRPRB SRPX2 SRR SRRT SRSF10 SRSF3 SRSF6 SRSF7 SSB SSR1 SSRP1 SSX7 ST6GALNAC4 ST8SIA3 ST8SIA5 STAMBP STARD13 STARD5 STAT6 STEAP1B STEEP1 STIM1 STK16 STK24 STK25 STK38 STK39 STK4 STMN1 STOML2 STON1 STRADA STRAP STUB1 STX11 STX2 STXBP2 SULT1E1 SUPT20H SUPT6H SUPT7L SUSD4 SUZ12 SVEP1 SYNCRIP SYNE1 SYNGR1 SYNM SYNPO SYPL1 SYT17 SZRD1 TACC1 TACC2 TACC3 TAF1 TAF10 TAF4 TAF5 TAF6L TAF9 TALDO1 TARBP1 TASOR TATDN2 TAX1BP3 TBC1D15 TBC1D17 TBC1D8B TBCA TBCB TBL1XR1 TBL2 TBP TBX19 TBX5 TCEAL4 TCEAL9 TCERG1 TCIM TCP11L1 TDG TEAD4 TECR TEFM TENT4A TERF2IP TES TFAM TFAP2A TFE3 TFEC TFG TFR2 TGFA TGFB2 TGFB3 TGFBI TGIF1 TGS1 THAP10 THAP11 THBS2 THOC7 TIA1 TIMM13 TIMM23 TIMM44 TIMM9 TIMP2 TINF2 TJAP1 TK1 TLCD3A TLE1 TLE4 TLK2 TLR2 TLR3 TM6SF1 TM9SF2 TM9SF3 TMC6 TMCO1 TMED1 TMED10 TMED2 TMED3 TMEM11 TMEM123 TMEM131 TMEM134 TMEM14A TMEM14B TMEM165 TMEM204 TMEM259 TMEM268 TMEM33 TMEM35A TMEM50A TMEM51 TMEM53 TMEM59 TMEM8B TMEM94 TMEM97 TMEM9B TMPO TNFRSF10B TNFRSF4 TNFRSF9 TNFSF12 TNFSF13 TNIP1 TNNI3 TNS4 TOLLIP TOMM34 TOMM70 TOP2A TOP2B TOR1A TOR4A TP53 TP53AIP1 TP73 TPI1 TPM1 TPM2 TPM4 TPR TPRKB TPST2 TRA2B TRAF3IP2 TRAF3IP3 TRAIP TRAK2 TRAP1 TRAPPC10 TRAPPC3 TRAPPC4 TRAPPC8 TRDMT1 TRHDE TRIAP1 TRIB1 TRIB3 TRIM14 TRIM15 TRIM2 TRIM22 TRIM28 TRIM3 TRIM46 TRIP4 TRIP6 TRIT1 TRMT112 TRMT2A TRMT2B TROAP TRPC6 TRRAP TSEN2 TSKS TSPAN12 TSPAN3 TSPAN31 TSPAN4 TSPAN6 TSPO TSPYL1 TSPYL5 TTK TTLL7 TUBB TUBB4A TUBB4B TUBB6 TUBG1 TUBGCP3 TUBGCP5 TUFM TUFT1 TULP3 TUT1 TWF1 TWF2 TWSG1 TXLNA TXNDC15 TXNDC9 TXNL4A TXNL4B TXNRD1 TYMP TYMS U2AF2 UAP1 UBA3 UBA52 UBAP2 UBE2A UBE2C UBE2D2 UBE2G1 UBE2L3 UBE2M UBE2N UBE2S UBE2V2 UBE2Z UBE3C UBL4A UBR2 UBR7 UCHL5 UCK2 UCN UCP2 UGDH UGP2 ULK1 UMPS UNC119 UNC119B UNC50 UPP1 UQCR11 UQCRB UQCRC2 URB2 URM1 USF2 USP14 USP16 USP2 USP22 USP27X USP34 USP46 USP47 USP7 UTP11 UTP18 UTP25 VAMP8 VAT1 VAV2 VCAM1 VCAN VCL VDAC1 VDAC3 VEGFA VEGFD VGLL4 VILL VPS11 VPS13B VPS13C VPS28 VPS33A VPS35 VPS4A VPS9D1 VRK1 VTI1B WASHC3 WASHC4 WASHC5 WBP1L WDR1 WDR45B WDR6 WDR73 WDR77 WDTC1 WIPF2 WNT4 WNT6 WRAP53 WSB2 WWOX WWTR1 XBP1 XDH XPA XPC XPO1 XPOT YARS1 YBX1 YBX3 YIPF4 YKT6 YME1L1 YPEL5 YTHDF1 YTHDF2 YTHDF3 YWHAH YY1 ZBTB10 ZBTB11 ZBTB17 ZBTB44 ZC3H7A ZC4H2 ZCWPW1 ZDHHC14 ZDHHC24 ZDHHC3 ZDHHC6 ZEB1 ZEB2 ZFAND3 ZFHX3 ZFP36 ZFP36L1 ZFPM2 ZFR ZHX3 ZMPSTE24 ZMYND10 ZMYND8 ZNF132 ZNF134 ZNF146 ZNF154 ZNF165 ZNF207 ZNF215 ZNF222 ZNF225 ZNF227 ZNF234 ZNF235 ZNF254 ZNF280D ZNF302 ZNF33B ZNF34 ZNF343 ZNF35 ZNF419 ZNF444 ZNF446 ZNF460 ZNF562 ZNF580 ZNF609 ZNF646 ZNF688 ZNF7 ZNF711 ZNF75D ZNF770 ZNF783 ZNF821 ZNHIT6 ZSWIM1 ZSWIM8 ZW10 ZWINT
